Paper: PMC13635836
Gene lists read by software from the paper's tables and supplementary files (Rummagene). Names were converted to human gene symbols, whatever the organism studied; row order is not kept.

Column: v1.xml-Table_II-Gene; Supplementary_Data2.xlsx-21_key_mRNA-ID; Supplementary_Data2.xlsx-21_key_mRNA-Symbol
Genes (21): TGFBI VDAC1 CCT5 NME2 TMEM123 POMP RPS21 CHCHD2 HMGB1 ETS2 DDX21 PERP AXIN2 AHCY KRT18 RPL36A TKT HMGA1 MYC MCM7 DKC1

Column: Supplementary_Data2.xlsx-Differential_mRNA-ID
Genes (775): RHNO1 ZEB2 LRP1 CXCL8 FXYD3 PALD1 FKBP4 COL6A1 SPAST CAPN2 DPY30 FER1L6 AMDHD2 KATNB1 GGH NUMA1 METTL1 ZUP1 RRM2 LIMA1 LCN2 LDAH PTP4A3 CRIPTO SPSB3 ARID4A FKBP5 ALDOA PTMA IL6ST KRT20 FBXO5 CIBAR1 ADAMTSL3 SYTL5 RPS23 PCGF3 FGFR1 WASF2 FTH1 EIF4E3 PLEKHA6 DST PDCD4 NUP155 CAMK2N1 CST3 MRPL17 PRKDC SETDB2 FOXQ1 NXT1 HOXB9 KIF4A RPL10 FOXM1 TCF7 ANK2 BSPRY ACACA TCF7L2 CLEC3B ACP1 DKC1 MGP DPT TSEN15 THBS4 CLCA4 DCLK1 FARSB HSP90B1 PROS1 EBPL PDK4 SRSF10 RCC2 CCT3 CGN PPP1R15A RPL27A TUFM MRGBP TIMELESS RFC3 GPX2 ADAMTS6 ATP1A1 UMAD1 ZMYND19 NFE2L3 KRABD5 CST1 RPL7 H1-5 GPX3 RNF44 CANX MYBL2 FOXO3 HMGA1 AKAP12 ABHD3 SETBP1 NOMO2 TPM4 ETS2 USP53 ZDHHC13 CCT2 FBLN5 RPS17 PTTG1 TDP2 RAD23A ZNF609 NEGR1 RPL35 SLC26A2 ZDHHC6 CSRP1 GTF3A NUDT21 H2AC14 PKP4 EMP1 SLC7A5 RBX1 GLUL GZMB NFIA F13A1 DBI SRP9 YES1 SLC25A32 WASF3 PPM1H COL1A2 PERP CUL4A MTHFD1L WDR4 FAM156B AHCYL2 DCN SUPT5H BLOC1S2 NUP58 TPX2 RAB30 RASSF2 EEF1E1 LAPTM4B ERBIN ABCE1 CDCA3 RASSF3 HSPB6 COLGALT1 GCNT3 EIF1AX HSPD1 RPL12 MKNK2 CASP2 SYNPO2 CLMN MRPS17 INTS1 MAB21L2 METTL13 CLIP2 TNS2 WASL SPTBN1 CSTF2 RPS24 ANKFY1 HMGN1 NKD1 KLF4 TCP1 MELK DNAAF5 UTP14A RPSA2 CCNB1 MYB SPART LEF1 AKAP9 SMS EIF2S3 IFITM1 H3C15 RPS4X GTPBP4 FBXO32 CCDC112 AKAP19 H4C11 PLAC8 AFF1 RPS18 GAPDH SLC26A3 CD44 EEF1G KIF21B PIAS3 ASCL2 TRIM68 MAP1B TMEM238 MAN1A2 CHID1 UBA6 CSTF1 GNL3 SEMA6A PET117 ATXN1 PSMA7 SRFBP1 SNTB1 SLC39A10 MCM3 VRK2 AMMECR1 TRIP13 PROSER1 KCNMA1 MGLL IRAK1 RBM14 LDHA HMGB1 PHB2 CYS1 SECISBP2L PEX11B ZNF280C CAVIN1 FAM107B COX6C COL6A3 CCDC80 CDCA7 EGR1 H4C12 SORBS2 HSPA14 PCGF1 YWHAZ OSBPL3 PPA1 COL3A1 SNRPB2 CNN1 PALM PTBP1 CIAPIN1 SOCS3 C1orf115 TP53INP2 SELENBP1 ADH1B SLK CPSF1 TASP1 AMER1 MRPL11 SOX9 NOB1 MYC PIK3R1 FNBP1 RPL18A VDAC1 RPS27A CHEK1 EMC4 TUBB4B TOP2A ZFP36 PRR11 RACK1 WWTR1 YWHAB TSPAN17 CKB TNFRSF10D MAGOHB HSPH1 DPYSL3 PPP1R12B G3BP1 SKA3 ZG16 ITPRID2 H4C9 DDR2 SYNGR2 UHRF1 MZT1 SYNPO RPL32 TFDP1 H3C4 RCN2 PALM2AKAP2 KIF15 FPGT KIF11 CETN2 RPS19 FLNB CEACAM7 NCAPD3 FZD4 TMTC4 TRANK1 CDKN1A HIPK3 RPL26 SPPL2B BCL2A1 ARMC10 RPL36A NME2 FCGBP JUP KIF16B SYTL2 CDK12 CDKN2B CALD1 PRDX6 FOSL2 SLC39A4 IPO5 A2M NLE1 TKT CEP131 PAGR1 CEACAM1 PRELP EIF3E NRG1 VRK1 CBX3 LPP SLC35D2 MIF CTHRC1 ENTPD5 RPS15 RPLP2 NCAPG2 SAPCD2 GTF2F2 FAM120AOS NHERF1 GPI NIBAN1 SEC62 FILIP1 CYP2S1 GLP2R ITGB8 E2F5 SPTAN1 PRUNE2 LYPD6 FAM217B YEATS4 RPS21 LMOD1 TRAP1 BIRC5 XPO4 DES HOOK3 PLK1 RPS6 ENO1 PSMA6 ZZEF1 SGO2 CLU SLC12A2 RPS10 LENG8 ENGASE DBF4 CCL20 BNC2 RPS7 KPNA2 ZBTB16 SKP2 CAPRIN1 AHSA1 CDCA4 RALA LSG1 LRRK2 DHRS9 ANKRD22 QARS1 H2AC19 AZIN1 SASH3 PLK4 TNFRSF10B ZNF107 NFATC1 MYL9 RSRC2 PABPC1 OGN MGME1 PTGS1 CALCOCO2 DDC CTSH CADM3 GRPEL2 NEK7 PKIB HNRNPA2B1 RAD21 COL14A1 PLCG2 HELLS AXIN2 TOMM40 RGS2 MACC1 IL20RA ASPM SMIM14 TSPYL2 SUV39H2 SLC25A23 RASSF8 UQCC2 AHCY FHL1 PSMB1 HIGD1A CLPP CXCL3 MISP UBA2 DCTN1 GABBR1 PODN EPDR1 FABP1 SCARA5 RHOB DMBT1 MIDEAS C1orf174 EFTUD2 MUC12 PTGIS TMSB10 MXD1 MARCKSL1 JPH1 POLR1D PUS7 NFKBIA VAPA PDPN C7 CA1 MRC2 NT5DC1 YTHDC1 PURA TPM2 RPS3 PSRC1 GSN TGFBI MAP4 INHBA ARHGAP10 COMT EIF3H TOMM20 CINP ARHGEF11 FGF2 SPARCL1 KRT18 TM7SF3 COA6 DDX10 JUN CRTAP ACTL6A ATIC IFITM3 CHM TMEM14B THRAP3 MLEC EZR RPL29 SLC35F6 SKIC8 SAMHD1 MUC2 GSTM4 GSPT1 PTCH1 IK JCHAIN TXNIP DUOX2 CTDSP2 PLCD3 CBFA2T3 SMARCC1 PYCR1 HPGD HSPA8 FLNA MCM7 ANXA3 CASK DCAF13 CHCHD2 USP2 GGCT EIF4A1 PSMG1 POLR1B C1QB CHD3 IGF2 CTNND1 IQGAP2 SELENOP DPEP1 STMN1 LARP1B SAMD5 TMEM97 ADSL DEK PPP2R3C SH3PXD2A HAND2 CENPU C14orf119 XDH STAT1 CCND2 PUSL1 NOP16 MKI67 FOSB HEATR1 SMC2 CCT5 RNF43 CEBPD KANK2 SLC25A13 ITPR3 MYO9A HUNK BLTP2 NAA10 H2AC4 CXCL12 TMEM123 HSPA9 CREBRF GOLGB1 NEXN SYNM PHGR1 RPS2 RAC1 LYZ ZEB1 MIER3 OGA CFLAR S100P SVIL AMOTL1 PLS1 UCKL1 RPL37 PLEKHO1 SCP2 TPM1 CCDC9B FH SPINK4 ACTG2 IGF1 PKM TCEAL4 FBLN1 DENND6A BORA POLR3K ZNF106 ITSN1 CA12 RBM47 EPB41L2 UGT8 TBC1D1 TNPO2 DMD MRPS2 SORBS3 PALLD AP3M1 MCRIP2 PPIH MTHFD1 ACTR8 EPSTI1 PTBP3 SRPK1 ELP3 PLPP6 ABI3BP TMEM63A TLN1 AHNAK FAM107A FERMT1 RUSC2 IYD HSPB8 MIER1 RCSD1 MYLK JDP2 FXR2 RPL31 RHOF ESYT1 THBS1 NDUFAF5 SRSF7 ZC3H11C DPH2 TGIF2 TNS1 HR NEDD1 TBC1D8B TPSAB1 ADAM15 MYH11 VAMP4 TMEM38B FAM81A DDX21 SNRPD1 TSC22D3 CCDC122 TSHZ2 SH3BGRL2 CFD EXOC4 TMCC3 TCF3 CHP1 ADPGK PDP1 POMP MCF2L CDC14A RSL1D1 CDC20 RPLP0 SORD CEP55 GIGYF2 CDCA8 NADSYN1 BCAS1 LSM7 S100A11 NFIC COL6A2 FGF7 ALG9 TAGLN PROM1 TOMM34 CSTB RPSA CD82 RPUSD4 RAD1 HNRNPUL2 C2CD2 RPS5 THAP6 HNRNPF IFFO2 RNASE6 C3 SH3BP5 CENPF NOP56 TRUB2 ZBTB20 GGTA1 GOLT1B MET ALKBH8 OLA1 MCM2 TPI1 NFE2L1 PDZRN3 NUDCD1 CSE1L CXorf38 SLC25A15 HMGB2 HES1 H2AC18 NONO CDT1 SAFB2 LRRFIP2 IGF2BP2 LSM11 APTX MINK1 AMD1 ZNF286A COL1A1 PCDH7 SORBS1 SPAG9 ZNF395 DDR1 RPS28 PPIA ADISSP CDK1 SMTN PRDX1 SLC7A6OS SLC8A1 SAYSD1 DAAM2 STAU1 RERE CA2 RPL8 RPL28 SLIT3 CCDC69 ENC1 YY1AP1

Column: Supplementary_Data2.xlsx-Differential_mRNA-Symbol
Genes (780): SUV39H2 SH3BP5 FOXQ1 C1QB PTBP3 MGP PTBP1 MET LAPTM4B CAVIN1 HSPA8 LPP EEF1G SELENOP INTS1 CDKN2B GZMB UBA2 PEX11B ZNF286A JCHAIN ENO1 SLK IPO5 H2AC4 TNFRSF10B PCGF1 HSPB8 CHEK1 TNS2 NIBAN1 CHM NXT1 MTHFD1 GCNT3 PTCH1 LSG1 CDCA7 ANKRD22 DAAM2 MRGBP CALCOCO2 MCM3 LIMA1 A2M CASK MCM2 RPS2 SORBS1 CNN1 FBLN1 SLC26A3 SAMD5 WASF3 TBC1D8B HMGN1 CFD FAM217B BLTP2 PDCD4 HEATR1 MT-ND4 MT-ND2 AKAP12 SLC25A13 GABBR1 ATP1A1 USP53 AFF1 CXorf38 RPS18 TRAP1 OGA IGF1 ANKFY1 TCEAL4 SORD CSTF1 FARSB PKM MGME1 DDX10 TMEM97 ZZEF1 RUSC2 WWTR1 TMEM14B ITGB8 ARID4A SAPCD2 RAC1 MYL9 IK CLPP RNASE6 E2F5 SMIM14 SPTBN1 NONO MAP1B CEACAM1 EIF4E3 CCDC122 CHID1 FAM81A FOSL2 MAN1A2 WDR4 FGF2 DPH2 CAMK2N1 EIF2S3 ENGASE RPLP0 RPL37 PLCG2 RAD23A QARS1 GTF3A PURA COX6C DST FZD4 IQGAP2 BCL2A1 RAD1 PDZRN3 SEC62 ALDOA SYTL5 TP53INP2 TCF7 SKIC8 COL14A1 SLC25A15 CCDC80 RSRC2 CTNND1 CCDC9B ITSN1 HSPA9 RPS7 SYNPO2 SGO2 KPNA2 CEP131 DHRS9 MINK1 MACC1 CHD3 NME2 MRPL17 KIF16B TMEM238 AHCY CETN2 ZUP1 RPS19 JDP2 FER1L6 HR STMN1 POMP PHGR1 BLOC1S2 ZG16 TOMM40 PRELP SLC35F6 ABHD3 NCAPD3 ATIC ARMC10 POLR3K TAGLN RFC3 NEDD1 AHSA1 PSMA7 RCN2 SPTAN1 CSTF2 SLC25A23 H1-5 KRT20 GSN RPL35 MYH11 MCM7 F13A1 NOMO2 TMEM63A CAPN2 ITPR3 NT5DC1 DDR2 MAP4 PPP1R15A VDAC1 CTHRC1 H2AC18 POLR1B PABPC1 CRTAP MRPL11 G3BP1 DPEP1 ABCE1 SLC7A5 PSMA6 TOP2A DCTN1 CHP1 KATNB1 ACTR8 PCDH7 PROSER1 CDT1 SAYSD1 RPL8 SMC2 SVIL NLE1 SH3BGRL2 FGF7 CPSF1 CDK1 RPS15 RPSA AXIN2 MAGOHB PTMA RAB30 CA12 PIK3R1 RPL7 EIF1AX RNF43 AP3M1 APTX PPP1R12B PKIB ZMYND19 METTL13 PROM1 XPO4 GRPEL2 HIGD1A LDAH FOSB ESYT1 COL1A1 CCND2 UGT8 ALG9 CDK12 KRABD5 COMT AHCYL2 ASCL2 H3C15 MCRIP2 AZIN1 ACP1 RPL26 EPB41L2 PROS1 CIBAR1 MYLK ARHGEF11 SPINK4 DCLK1 PERP PPP2R3C NUP155 TNFRSF10D PALM STAT1 EXOC4 UHRF1 SELENBP1 TMEM38B HUNK SNRPB2 FNBP1 COA6 NHERF1 CEACAM7 ADH1B TDP2 ALKBH8 MRPS17 CST3 PDP1 CALD1 GOLGB1 CFLAR SKP2 ZNF106 HPGD CENPF CLEC3B HSPA14 VAPA SLIT3 CXCL8 EBPL RASSF2 YWHAB KCNMA1 SNRPD1 PPM1H PRDX1 PTGIS GSPT1 TKT AMDHD2 CLMN YES1 PLS1 DPY30 RGS2 CCDC69 NUDCD1 COL6A1 DMD PPIH EFTUD2 COL6A2 SLC7A6OS NUDT21 CEBPD GPX2 UCKL1 GIGYF2 VAMP4 MGLL PPIA BIRC5 CLCA4 SUPT5H ZNF280C RHOF ANK2 MISP S100A11 NFIC DNAAF5 FBLN5 GLP2R ZBTB16 SLC39A4 PLEKHA6 ATXN1 RNF44 NEGR1 NEK7 MARCKSL1 POLR2J3 TCP1 NKD1 ERBIN IFITM3 ZNF107 H4C9 NFATC1 RPS23 GOLT1B OSBPL3 ENC1 TPX2 CEP55 FGFR1 EPSTI1 CASP2 ADSL NUP58 RBM14 TUBB4B RPS28 DBI PDPN RERE DUOX2 CTSH LRRFIP2 CDC14A IRAK1 CST1 H3C4 USP2 CXCL3 RBM47 PUS7 EIF4A1 SAFB2 MYC CBFA2T3 CXCL12 GGCT KLF4 MIDEAS JUP NRG1 CD44 IGF2BP2 ADAMTS6 THBS4 HMGB2 FCGBP SYNGR2 NADSYN1 FABP1 YTHDC1 IYD ABI3BP SKA3 KANK2 EGR1 SPPL2B SETDB2 TMTC4 COL1A2 HSP90B1 WASL SMS TFDP1 LMOD1 RRM2 LDHA TPSAB1 FILIP1 PTP4A3 PLK1 RALA JUN ANXA3 ACACA DMBT1 IGF2 SPAG9 S100P NAA10 SASH3 RASSF3 CBX3 KRT18 ENTPD5 SETBP1 FAM156B AMMECR1 MYB NUMA1 DDR1 TSHZ2 RPS24 PALM2AKAP2 DPYSL3 TIMELESS UQCC2 BORA DES VRK2 PTTG1 PLCD3 ZDHHC13 PRUNE2 TMEM123 CCNB1 CYS1 FKBP4 FBXO5 THRAP3 SMARCC1 EIF3H STAU1 CIAPIN1 RSL1D1 FBXO32 C14orf119 FKBP5 TCF7L2 UBA6 RACK1 GLUL HAND2 RPS4X TGIF2 TUFM DENND6A TPM1 NEXN DDX21 SEMA6A OGN GGH ZDHHC6 ZNF609 RPSA2 EEF1E1 ZC3H11C MXD1 COL3A1 TPM4 SNTB1 SRPK1 CCT5 RASSF8 CTDSP2 FLNB RPL29 RPL18A MLEC CSRP1 PALLD HSPB6 NCAPG2 RPUSD4 NFIA HELLS TMCC3 KIF11 PALD1 THBS1 PLPP6 RHOB ZEB1 SRP9 PDK4 HSPD1 DKC1 SORBS2 CKB ZFP36 TMSB10 SOCS3 ETS2 FH TBC1D1 CSE1L EMP1 FOXM1 PYCR1 TGFBI SPAST TOMM34 FAM107A TSPYL2 DCN RPL36A CAPRIN1 GSTM4 SCP2 CDKN1A RCC2 SRSF10 NOP56 NOP16 GNL3 TASP1 SYNPO FXYD3 CLIP2 ZBTB20 HNRNPUL2 TSC22D3 CSTB MIER3 RPS6 IFITM1 UTP14A CCDC112 AKAP9 MRC2 SLC26A2 MKNK2 DBF4 PTGS1 RPS27A H4C11 SYTL2 C2CD2 IL6ST TCF3 PKP4 HOOK3 TNS1 ITPRID2 SRFBP1 RPS21 MCF2L AKAP19 SORBS3 CADM3 TXNIP CD82 IFFO2 MRPS2 ADAMTSL3 HMGA1 RBX1 TNPO2 HIPK3 TRIM68 FAM120AOS THAP6 RPL32 LCN2 DDC ACTG2 H2AC14 C3 DEK NFKBIA METTL1 PRKDC FLNA CENPU RPL31 CCT3 CA2 NFE2L1 CLU ACTL6A KIF4A IL20RA MKI67 RHNO1 RPL10 LARP1B MUC2 MELK CUL4A ELP3 LYZ RPS10 SLC12A2 RPS3 MYO9A LSM7 HES1 AHNAK LYPD6 CGN KIF21B SH3PXD2A CHCHD2 PPA1 YEATS4 MYBL2 EPDR1 CREBRF SPART SLC25A32 SPARCL1 RPS17 JPH1 FAM107B RCSD1 RPL12 PIAS3 SCARA5 CDCA3 CANX ADAM15 FHL1 FXR2 PUSL1 GAPDH NOB1 TPM2 SLC8A1 CYP2S1 TRANK1 UMAD1 PRR11 H4C12 CINP ASPM GTPBP4 TRUB2 EIF3E ADISSP AMOTL1 XDH BNC2 LRRK2 SLC39A10 GPX3 WASF2 YY1AP1 CCT2 COL6A3 C7 PLAC8 MT-CO2 TM7SF3 ADPGK CCL20 TRIP13 TLN1 OLA1 SMTN MTHFD1L H2AC19 COLGALT1 BCAS1 PSRC1 AMD1 MIF HSPH1 PSMB1 NFE2L3 MUC12 CA1 TSPAN17 SYNM LRP1 HMGB1 SLC35D2 INHBA POLR1D GTF2F2 HOXB9 HNRNPF MZT1 SECISBP2L TPI1 EZR PRDX6 CDC20 YWHAZ GPI PSMG1 MIER1 EMC4 LSM11 FPGT ZEB2 SOX9 SAMHD1 ARHGAP10 C1orf115 HNRNPA2B1 SRSF7 PET117 KIF15 TSEN15 FTH1 C1orf174 VRK1 BSPRY ZNF395 FOXO3 CDCA8 AMER1 DCAF13 TOMM20 LEF1 RPS5 FERMT1 RAD21 PAGR1 GGTA1 PCGF3 RPL27A RPLP2 MAB21L2 PHB2 NDUFAF5 SPSB3 DPT MT-ATP6 PLK4 PODN RPL28 LENG8 MT-CO3 PLEKHO1 CDCA4
